Paper: PMC11635022
Gene lists read by software from the paper's tables and supplementary files (Rummagene). Names were converted to human gene symbols, whatever the organism studied; row order is not kept.

Column: main.nxml-Table_1-Gene_Symbol; main.nxml-Table_1-Ensemeble_ID
Genes (28): VPS54, ANAPC10, TYMP, TCF7L1, CCT4, CEP68, SLC25A17, ICA1L, ST3GAL5, ZNF827, OTX1, MDH1, NTSR2, CIMAP1B, TMEM150A, GGCX, UGP2, RNF181, GNLY, VAMP8, TTC29, EHBP1, CORIN, WDPCP, USP39, RAB1A, THOC5, SNRPD1

Column: mmc2.xlsx-S1-S1_The_results_of_UTMOST_analyses_in_cross-tissue; mmc2.xlsx-S1-Unnamed_4
Genes (218): ABI2, ALB, DNER, ESS2, FAM117B, AFF3, SEC24B, EIF2AK3, TGIF1, VPS54, B3GNT2, STK32B, OXER1, TMEM175, NMI, TRIM61, TP53I3, PRR27, TEX261, MAT2A, CXCL11, TCF7L1, RFTN2, KCNJ13, XRCC6, PPP1CB, CAPN14, TNS1, LGALSL, VAMP8, WDR43, SERTAD2, RPL31, MSANTD1, ZBTB49, MMRN1, ITGA4, CCDC134, IL36G, ZNF142, FIGLA, NDNF, RAD51AP2, MAPK12, MOB4, C22orf15, RMC1, GAB1, TMEM87B, QTMAN, SPDYA, SCN3A, SIGLEC15, ABCE1, BOD1L1, PTPN4, SREBF2, DCAF4L1, SPON2, RTL10, LMF2, NF2, PTGR3, ARLN, USP39, CORIN, HK2, UGP2, LMAN2L, GPR78, GREB1L, NCAPH2, GUCY1B1, RAB12, ELF2, USP53, GGCX, PDE1A, MDH1, ARHGAP15, SLC25A17, RETSAT, TKTL2, TOP3B, AP1B1, EHBP1, TAPT1, CTBP1, UBE2E3, HNRNPD, POLI, HADHA, SF3A1, WDR19, MERTK, BCL11A, FBLN7, TEF, TTC29, ANAPC10, DDX60L, VIL1, TYMP, HTN3, PLCL1, FAM124B, IMMT, NBAS, AFAP1, CCT4, CYP20A1, CXCR1, OCIAD1, POMC, SF3B1, SH2D6, ST3GAL5, LRRC74B, SNRPD1, ENPEP, IFIH1, PDGFRA, UGT2A3, FAP, BMPR2, RABL2B, RMND5A, SATB2, TOB2, OTOP1, PRDM5, CNGA1, KLHL22, FIGN, TTL, NBEAL1, HPGDS, RNF181, PGAP1, FOSL2, GRAP2, VAMP5, ZNF827, STARD6, YWHAQ, ARSA, ACTR2, MRPL35, TEC, KCNIP3, ITGB1BP1, PDE5A, CFAP221, IAH1, NUP54, SELENOI, CKAP2L, GUCY1A1, WDPCP, JADE1, ANTXR2, TACR1, KCNF1, TNIP3, KANSL1L, SLC7A11, PDHA2, CPSF3, HMX1, ODAPH, PREB, HELT, SLC1A4, SPEG, EXOSC9, RAB1A, IL37, EFR3B, C18orf54, ELMOD3, EDNRA, OTX1, DPYSL5, QRFPR, SMARCAD1, CARF, ZNF407, NTSR2, QDPR, GYPE, ZNF721, BMP3, SULT1C2, KRTCAP3, SP9, ICA1L, PCDH18, CEP68, SMARCA5, GNLY, TCF23, MSH2, TNFRSF13C, NT5DC4, THOC5, ADAM17, COQ2, SGSM3, TMEM150A, GPATCH11, MAPK8IP2, CIMAP1B, GATA6, ADAMTS3, CCDC150, ALPK1, NOP14, LYAR

Column: mmc2.xlsx-S2-S2_FUSION_identified_573_significant_genes_associated_with_CAS
Genes (495): NEURL1, PRMT9, NEK8, RASGRF1, TMEM176B, SLC48A1, DNAJC8, VSNL1, NADK, ANKRD13B, FAIM, SOX7, VWDE, TRAF4, NUSAP1, SYTL2, GSTM1, USP39, BCAR1, LPA, C2orf68, PSRC1, BCS1L, HNRNPUL1, VAMP8, RSBN1, RELCH, NXPH4, RASGRF2, WDPCP, DCLRE1B, WDR35, GNLY, TAF13, YKT6, ABHD15, EHBP1, MVB12B, GLI1, PHTF1, PREX1, RFTN2, SLC17A3, SELENOF, TRIM47, ZFP91, DENND5A, ENPEP, CASTOR1, GCK, VAMP5, CCL22, EML1, TP53INP2, KLHL35, ERICH4, RHOT1, MCL1, DCPS, LAYN, NME9, KCNN4, CEP68, STARD6, ELAPOR1, GGT7, CCDC12, SLC44A2, IP6K2, ANXA9, ALDH2, MARS1, DENND2B, TXNL4B, SLC22A1, ANKRD42, IPO9, PSMA5, ERP29, TMEM150A, SH2B3, C1orf122, CDKN2B, RNF8, CARF, PCDHB9, TMEM126A, SMC6, RDX, CHP1, SWAP70, DHODH, FAM177B, SDHD, KCTD10, NRG3, ATRIP, ADAM21, NME7, RIMOC1, TMEM245, A4GNT, OXER1, TMEM52, IFITM10, VPS11, SLC17A1, PDGFD, FGR, PSMA4, ARPP21, FNDC1, BICC1, DMRTA1, MTAP, KANK2, CTSK, GDPD4, DOCK3, PPP2R1B, NCALD, UMPS, MAGI3, LPL, ARSA, PTH1R, MBOAT2, TMED4, CAMKK2, MCF2L, OIP5, JCAD, HMBS, BAG2, UBE2Z, NBEAL1, SMAD3, GDPD5, HHIPL2, POGZ, MAD2L1, EIF2AK4, ASAP2, CCDC181, RAC1, TMED1, SARS1, MIA3, KCNH2, TGFB1, OR10Q1, NBEA, DISP1, C18orf54, HACD1, THOC5, ENSA, GRAMD1A, AFAP1, LRRC2, CTNND1, CDH13, TMEM87B, TMEM184C, IGF2R, RNF25, RIIAD1, WDR12, CDC123, WDR45B, APH1A, ICOSLG, TMIE, COL4A2, NUDT5, NDUFAF1, TTLL6, CDKN2A, SLC35G2, CEP83, BMPR1B, CEP70, INTS8, QTRT1, NCK1, TRIM65, KIAA1586, BSND, GABRR2, PLCE1, SESN2, OAF, OSBPL7, MAT2A, MARK3, GALNT4, BRAP, ANAPC1, STN1, BET1L, SGSM3, NT5C2, CYP46A1, PAFAH1B1, PHACTR1, ICA1L, EFCAB8, SORT1, POC1B, ACAD10, RAB30, ZNF16, TIPARP, NR2C1, TMEM106A, OPRL1, HP, GGCX, PDE5A, PIP4K2A, B4GALNT2, GSTM5, RAP1GAP2, JAZF1, AP1B1, MORF4L1, AP1G1, FITM2, TLCD1, MLEC, PTAFR, TMEM98, MAP1S, SGSM2, SERPINH1, LMOD1, B9D2, TBPL1, LPXN, SLC9A8, NRP1, THSD4, CCDC170, CYB561D1, SLC5A3, GSTM2, AP5B1, CFDP1, TARS2, RAD54B, TBX20, BROX, HPN, FIGN, SMARCA4, B3GLCT, GUCY1B1, VEZT, PLA2G4C, FCHO1, EIF4E2, UTP4, NOB1, ADAM10, MRPS6, GLIS3, CHST6, FRRS1L, TDRD9, MMAB, AAGAB, ESYT3, PPFIBP2, GMPR, DHX38, PLAT, BCAM, TNFRSF6B, FGF5, GUCY1A1, EDNRA, TAF1A, NECTIN2, EIF1AD, PCCB, ZFYVE26, LIPA, DMWD, MERTK, HIPK1, TMEM231, MSL2, DNM2, PDS5B, KCNJ6, MDH1, MFGE8, SLC22A3, RNF181, BRSK2, PROCA1, CTSS, ARVCF, EMC3, ATP1B1, DOCK5, MAS1, MSANTD1, CTRB2, RTP3, CUX2, PRKCD, PABIR1, MTSS1, SF3A3, MAPKAPK5, PCDHGB5, DMAC2, MLLT11, MRAS, ADAMTS7, TP53INP1, TDRKH, UNC119, ETV4, FGD6, CTTN, USP35, SEMA5A, CAMK1D, TFDP2, FAM117B, PTK7, ARHGAP42, SMG6, PLPP3, GATC, PCSK9, ZNF827, STK36, PTPRE, VPS18, ALS2CL, AFF3, RDH16, PIGS, LRP1, COA8, POLR2C, MLF2, KCNE2, NPEPPS, SCARB1, CHRNA3, WASHC5, SHISA4, CCDC97, LDLR, PTPN11, DHX36, HSD17B11, C12orf43, RAD18, PHACTR4, HMGN2, PLG, MRPL9, TMEM131L, GNGT2, ABI2, CKB, TBKBP1, ABITRAM, TCF21, PKD1L3, CCR5, RGL3, RNF114, RAB34, INPP5B, ECRG4, NUP107, DMPK, RGS12, ANKRD61, AIDA, GOLPH3L, ABCG8, COA6, ARHGEF26, ATP2B1, LKAAEAR1, MBD2, EHBP1L1, SLC75A1, EFCAB13, HOXB3, ILRUN, ZEB2, CARM1, DOK4, TRAF5, POP5, FURIN, AGPAT4, FBLN7, TCEA2, SLC37A4, ZNF652, PLEKHA1, DNMT3B, TEX2, SCIN, NFXL1, BCL10, MKNK2, ALDOC, CCNE2, AXL, ZNF236, KCNK17, CHAC1, DNAJC13, TBC1D10A, RAB23, ADRA1A, ENTPD6, UGP2, PRDM5, ST3GAL3, WTAP, SACK1F, PNLDC1, QPCTL, ARID1B, OSER1, PSMD13, FLOT2, HECTD4, CELSR2, HHIPL1, CTSH, PLEKHA7, DYM, FBF1, FES, CHRNB4, PCDHGA10, OLFML3, LIPC, SCN1B, ZBTB48, ARHGEF12, NAA25, YIPF2, TLCD5, CXCL12, RGS19, TMEM116, CCNL1, TIMM29, OTX1, DDHD2, RHPN2, TMEM170A, FHL3, ILF3, MOB2, ZG16B, GCKR, RETSAT, LMF2, RABGAP1, DLG1, MARCHF2, RNF10, ART3, ZNF467, FDX1, ARMS2, ARNT, ATP5IF1, CORIN, MYO10, HYOU1, UTP11, ZNF142, CGNL1, CDKN2D, FANCD2, IRS1, ST3GAL5, GRIP2, IL6R, CCL17

Column: mmc2.xlsx-S2-Unnamed_21
Genes (496): ZNF827, AP1G1, BAG2, LIPC, FLOT2, GDPD4, SORT1, SMG6, PTPRE, ARPP21, SLC17A3, TRIM65, ARNT, CDH13, CTSS, RAB34, PDGFD, GATC, ATP2B1, MCL1, PLPP3, TDRKH, PRMT9, GUCY1B1, KCNE2, TMEM131L, PSMD13, FBLN7, DHX36, ANAPC1, TLCD5, CEP70, BET1L, OTX1, ST3GAL5, NT5C2, SLC22A1, USP35, RDX, SLC75A1, THSD4, TP53INP1, RNF8, ADAM21, TMED4, B9D2, DENND5A, TMEM184C, TNFRSF6B, RIIAD1, HMBS, ATP5IF1, ALDOC, TDRD9, ERP29, PTAFR, ARVCF, CASTOR1, PTK7, EFCAB13, TMEM170A, FRRS1L, RASGRF1, MRPL9, SF3A3, CTRB2, PHACTR1, SELENOF, SMC6, FAM177B, UMPS, CCL22, BRAP, NFXL1, ZEB2, ANKRD13B, KCNJ6, MBOAT2, FHL3, PCDHGA10, MTAP, EIF2AK4, AAGAB, TBX20, CCL17, TRIM47, AFAP1, ABCG8, PAFAH1B1, CELSR2, CARM1, ADAMTS7, SARS1, SLC35G2, MOB2, MORF4L1, TCF21, QPCTL, NBEA, FBF1, KCNN4, IFITM10, GOLPH3L, DOCK5, B4GALNT2, NECTIN2, TBKBP1, FES, ICOSLG, OLFML3, ENPEP, GRAMD1A, TEX2, NUSAP1, LKAAEAR1, VSNL1, SEMA5A, CYP46A1, KCNH2, SDHD, LPXN, BROX, YIPF2, CDKN2B, DNMT3B, NCALD, ARID1B, TGFB1, ZNF236, SOX7, ADRA1A, SLC22A3, MIA3, SERPINH1, CHST6, PDS5B, MSANTD1, RSBN1, ENSA, POLR2C, TMEM231, ZNF142, PCCB, BCAR1, IPO9, FDX1, TCEA2, COA6, C18orf54, WDR35, RAB23, SLC5A3, TMED1, ART3, FGD6, INPP5B, GALNT4, A4GNT, RNF10, TAF13, TAF1A, GABRR2, UBE2Z, GSTM1, C2orf68, UTP11, OPRL1, CUX2, SLC44A2, PLG, LMOD1, JCAD, FURIN, MAP1S, MRAS, MAGI3, SACK1F, ARHGEF12, ZBTB48, TTLL6, NOB1, ENTPD6, RGS12, CEP68, POGZ, TRAF4, MLLT11, VAMP5, VEZT, GLI1, ECRG4, NR2C1, PRKCD, MLF2, WASHC5, DHODH, SESN2, RAD54B, HECTD4, SCIN, ACAD10, PCDHB9, GSTM5, ARHGEF26, EML1, MRPS6, TMEM98, C1orf122, JAZF1, STN1, ANKRD42, SHISA4, CKB, SWAP70, ELAPOR1, B3GLCT, HSD17B11, AP5B1, ILF3, PLA2G4C, SLC17A1, BSND, PIP4K2A, NBEAL1, CHP1, ANXA9, MFGE8, AFF3, EMC3, SGSM2, MCF2L, ZFYVE26, SLC48A1, PSMA4, CDKN2D, CCDC181, TMEM150A, MARS1, UNC119, MARK3, WDR45B, MAPKAPK5, VPS18, TP53INP2, NUDT5, RAB30, CDC123, HOXB3, EIF1AD, TIMM29, GSTM2, MLEC, STARD6, EIF4E2, KLHL35, ARSA, DHX38, SLC37A4, NAA25, MBD2, SLC9A8, RELCH, DNM2, MDH1, IRS1, GUCY1A1, LPL, OXER1, ALDH2, RFTN2, DMAC2, RAC1, PROCA1, CFDP1, APH1A, ARHGAP42, RGL3, PDE5A, SMARCA4, DMWD, RNF181, AP1B1, GCKR, GNLY, COL4A2, NPEPPS, CTSH, TBC1D7, GMPR, PCDHGB5, ATRIP, DNAJC13, HIPK1, KIAA1586, GLIS3, DISP1, TMEM176B, RHOT1, FANCD2, PTH1R, TMEM116, MAS1, HPN, ZNF467, POC1B, CTNND1, RETSAT, PSMA5, FCHO1, ZNF652, HNRNPUL1, NDUFAF1, YKT6, GCK, PLCE1, USP39, CHRNB4, FNDC1, EFCAB8, NUP107, TXNL4B, LIPA, BCL10, DENND2B, CDKN2A, LAYN, TRAF5, RAD18, FAIM, SCN1B, RDH16, CCNE2, FGR, ABI2, SCARB1, HP, OR10Q1, HHIPL2, NCK1, GGCX, RAP1GAP2, SGSM3, ABHD15, KCNK17, MVB12B, PLEKHA1, PABIR1, ZNF16, MMAB, TBC1D10A, NEURL1, UGP2, WTAP, CORIN, PSRC1, ADAM10, CXCL12, THOC5, ILRUN, ESYT3, VAMP8, MKNK2, PCSK9, OSBPL7, DMRTA1, HHIPL1, ST3GAL3, GRIP2, CCDC97, BRSK2, MSL2, AXL, FIGN, RIMOC1, MAT2A, PNLDC1, RASGRF2, CARF, LMF2, TFDP2, NADK, CCDC170, WDR12, CAMKK2, PIGS, PHTF1, SYTL2, POP5, CTSK, IL6R, HMGN2, NRP1, DCLRE1B, RHPN2, PREX1, CCDC12, RGS19, QTRT1, GDPD5, IGF2R, FGF5, CYB561D1, VPS11, CTTN, AIDA, TBPL1, ANKRD61, TMEM245, PKD1L3, NXPH4, CEP83, CCNL1, RABGAP1, EHBP1L1, OSER1, OAF, PLAT, LRP1, PTPN11, DLG1, TIPARP, ERICH4, SMAD3, NEK8, NME7, BMPR1B, GGT7, CGNL1, EDNRA, AGPAT4, LRRC2, PHACTR4, BICC1, CHAC1, RNF25, TMEM52, LDLR, BCS1L, TMEM87B, C12orf43, TMEM106A, DNAJC8, HACD1, ATP1B1, COA8, CAMK1D, EHBP1, PRDM5, BCAM, DYM, OIP5, DOCK3, TMIE, INTS8, MYO10, RNF114, IP6K2, RTP3, UTP4, ZG16B, VWDE, ETV4, TARS2, CCR5, DMPK, ICA1L, STK36, KCTD10, SH2B3, MTSS1, NRG3, KANK2, MAD2L1, LPA, HYOU1, FITM2, PPFIBP2, DDHD2, MERTK, ZFP91, WDPCP, ARMS2, PLEKHA7, DOK4, PPP2R1B, NME9, FAM117B, CHRNA3, DCPS, MARCHF2, TMEM126A, ASAP2, ABITRAM, GNGT2, TLCD1, ALS2CL

Column: mmc2.xlsx-S3-Unnamed_1
Genes (59): PPP1CB, SMC6, NOL10, IRS1, USP39, GGCX, MYO7B, SULT1C2, OTX1, ST3GAL5, ICA1L, AFF3, MBOAT2, ZEB2, UGP2, ZNF142, TMEM87B, GCKR, SH2D6, OXER1, ABCG8, STK36, FAM117B, GNLY, MDH1, VSNL1, C2orf68, RETSAT, MAT2A, RNF181, EIF4E2, VAMP8, PTCD3, EHBP1, BCS1L, EHD3, TMEM150A, FIGN, ID1, ANAPC1, RAB1A, WDR35, FBLN7, CARF, WDPCP, RFTN2, LIMS2, SH3BP4, NBEAL1, ABI2, VAMP5, ECRG4, ASAP2, CPSF3, WDR12, MERTK, ADAM23, CEP68, RNF25

Column: mmc2.xlsx-S3-Unnamed_19
Genes (58): VSNL1, UGP2, CARF, RFTN2, CPSF3, ABI2, SH2D6, STK36, MYO7B, SH3BP4, ZNF142, ASAP2, IRS1, MAT2A, TMEM150A, RETSAT, PPP1CB, WDR12, BCS1L, EHBP1, WDR35, OTX1, FAM117B, ABCG8, RNF25, ECRG4, SULT1C2, USP39, ANAPC1, C2orf68, TMEM87B, FIGN, EIF4E2, ZEB2, RNF181, AFF3, FBLN7, NBEAL1, ST3GAL5, LIMS2, GGCX, ADAM23, EHD3, GNLY, GCKR, OXER1, NOL10, RAB1A, WDPCP, CEP68, VAMP8, ICA1L, PTCD3, MDH1, MERTK, MBOAT2, VAMP5, SMC6

Column: mmc2.xlsx-S4-Table_4_Distribution_of_the_17_candidate_genes_in_tissues
Genes (17): CORIN, RNF181, GGCX, UGP2, CEP68, THOC5, EHBP1, USP39, MDH1, VAMP8, ICA1L, ST3GAL5, TMEM150A, ZNF827, WDPCP, OTX1, GNLY

Column: mmc2.xlsx-S5-S5_MAGMA_gene-based_test_identified_212_significant_genes_associated_with_CAS
Genes (195): SH2D6, DNM2, TRAM2, MNT, CFB, MIA, POU4F2, PNLDC1, PICALM, SLC22A3, RNF139, CDKN2D, C19orf38, TYW2, RORC, SMG6, CIAPIN1, SMARCAD1, ARHGEF26, GNLY, EHBP1, PRDM16, LST1, ENSA, IREB2, ANKRD40, NAA25, ZNF487, STAG1, TGOLN2, MBTD1, MRAS, HINT3, MRPL18, DGAT2, SPRYD4, KREMEN1, PRIM2, ACOT11, CFDP1, C22orf39, COQ5, ZC3H12A, RAB4B, HDGFL1, ARHGAP15, ST6GALNAC5, MYOZ2, CHRNA3, ARHGAP42, EYA4, SEC61A2, OR5B21, ITGB1, WDPCP, METTL24, RETSAT, EGLN2, ZNF112, DRC12, CAPG, NCEH1, CCL22, TCF4, COQ9, IPO9, NFKBIL1, OAZ3, PLCG2, SLC37A3, FAM177B, TMED1, UNC13A, MTAP, CEP89, THEMIS2, CDKN2B, BRAP, SUMO1, POLB, PIK3CB, ACAT2, CDC123, SLC35G2, FNDC7, NCK1, ELMOD3, HIRA, SRR, LRIG2, PRRC2A, MORN1, DHODH, UTP18, GPR149, RNGTT, IGF2R, SGSM2, POMP, NXPH3, NME7, LTA, ACTMAP, CALCOCO1, PPTC7, ACAD10, SRF, CREB5, POP5, PDGFD, MOGAT2, TMEM116, MAS1, CNTF, TCP1, MICA, DHX36, ZFP91, S1PR5, NME1-NME2, AP1M2, ZNF285, SLC22A1, PSMA4, KIAA2012, TXNL1, MRPS11, SEMA5A, DKK4, TSR1, CX3CL1, MT1A, IFNA7, CDH13, HYKK, SMIM19, RPA2, MAP6, WTAP, TMIGD1, TRAPPC10, LMOD1, CYP2A6, OTX1, TMEM33, TAF1A, PTPN6, GCK, ZNF774, VPS18, BCL11B, MAT1A, PHACTR1, RBM46, NUDT5, SNRPA, PHB2, SLC10A7, HHIPL2, C6orf47, SMARCA4, ERP29, CUX2, SLC18A1, RNF10, NGFR, INO80, NOP58, NACA, KRI1, NME2, LPXN, CTTN, TCF7L1, FAM194C, BCAR1, ANKRD61, CDKN1A, TMEM17, FZD7, AMPD1, ESYT3, DHX38, ATG4D, QTMAN, CHAC1, DDX39B, ATXN2, CHRNA5, IP6K2, LPA, CDKN2A, SPINT1, SLC22A2, ABCF2

Column: mmc2.xlsx-S5-Unnamed_1
Genes (195): INO80, BRAP, PTPN6, MICA, TXNL1, ESYT3, ELMOD3, MNT, TMEM17, COQ5, CDKN1A, PLCG2, CAPG, RPA2, SLC22A2, PRRC2A, RNGTT, ARHGAP15, ST6GALNAC5, MAS1, LRIG2, C22orf39, ACAD10, DHX38, NME7, DHODH, GPR149, FAM177B, PICALM, SLC18A1, CUX2, SLC10A7, CHRNA5, COQ9, POLB, SH2D6, PHB2, AMPD1, C6orf47, NCEH1, IREB2, ACOT11, HIRA, LPA, RETSAT, ZNF285, OTX1, OAZ3, CHAC1, HDGFL1, ARHGAP42, MIA, WTAP, ACAT2, NME1-NME2, CDH13, CCL22, TAF1A, TRAPPC10, NXPH3, ZNF112, ITGB1, SEC61A2, NACA, UTP18, CX3CL1, PDGFD, VPS18, IP6K2, DKK4, C19orf38, ENSA, HINT3, GCK, MAT1A, MRPS11, NUDT5, NCK1, FZD7, MRAS, DRC12, SRF, PNLDC1, POMP, TSR1, EGLN2, LMOD1, QTMAN, SPINT1, ATXN2, MYOZ2, STAG1, CHRNA3, ATG4D, MBTD1, WDPCP, CFB, TCF4, ERP29, SMARCA4, OR5B21, LTA, SNRPA, ZNF774, PHACTR1, NFKBIL1, CYP2A6, SRR, CEP89, TMIGD1, TMEM116, ANKRD61, POP5, S1PR5, TYW2, ZC3H12A, TRAM2, CTTN, PRIM2, SUMO1, SOD2, CALCOCO1, KREMEN1, IFNA7, MT1A, SLC22A1, MRPL18, MOGAT2, RNF10, NME2, MORN1, BCAR1, CDKN2A, SMIM19, NAA25, TMEM33, MAP6, PSMA4, DHX36, RBM46, TMED1, TCP1, RNF139, MTAP, CDC123, HHIPL2, PIK3CB, TCF7L1, DGAT2, SEMA5A, FNDC7, EHBP1, IGF2R, SLC37A3, SPRYD4, UNC13A, SLC22A3, CNTF, ARHGEF26, EYA4, SLC35G2, ABCF2, DNM2, ACTMAP, GNLY, KRI1, LST1, HYKK, BCL11B, CDKN2B, FAM194C, PRDM16, RAB4B, CREB5, ZFP91, THEMIS2, SMARCAD1, NOP58, NGFR, CFDP1, SGSM2, PPTC7, CDKN2D, IPO9, DDX39B, SMG6, LPXN, ZNF487, AP1M2, ANKRD40, METTL24, TGOLN2, CIAPIN1, POU4F2, RORC
